Gene lists read by software from the paper's tables and supplementary files (Rummagene). Names were converted to human gene symbols, whatever the organism studied; row order is not kept.

Genes (939): HDHD3, SLC26A11, P2RX5, TENT5C, SHROOM2, TM6SF1, TUBB4A, BFSP1, GALR2, KIF26B, CIDEB, NKX3-1, PDGFRL, SERPINB2, RAMP1, P2RY12, JCAD, CAPN11, GULP1, ARHGEF28, NT5C1A, ANK1, ACAD11, IQSEC3, KHK, ADCY6, IMPA2, STK32C, SFMBT2, LYPD5, KLHL4, ZNF311, TMEM37, FLT3, DEPTOR, CLMB, CDR2L, EPAS1, LOXL4, CCL22, C1orf162, IGSF6, PRKCQ, MAMDC2, ECSCR, SMPDL3B, EPHB3, HHEX, EFCC1, S100A5, KALRN, SH2D2A, SENP6, YPEL3, FGD4, HTR1B, ADGRD1, CYSLTR1, DMTN, FGFR3, CARMIL3, P2RX1, TMIGD3, DEF6, TUBA4A, KDELR3, KRT15, ACADM, SLC25A35, PKDCC, HOXA2, ANXA9, RAB11FIP4, KIR2DL4, RASL12, ANTXR1, STARD13, RGS4, ADD3, RNASE6, PDK2, AEBP1, BARX1, MMP15, CAPG, RGMA, ESPN, GOLGA8O, RASD2, ANKRD29, SH3RF2, SPN, CCNA1, CAMK1, DAB2IP, P2RX6, GALM, GIMAP6, BACH2, GOLGA8M, ST8SIA5, ADAMTSL4, CTNNAL1, CAMK2G, COL26A1, SEL1L3, COL21A1, GABRA4, S100A16, LPO, STUM, RCOR2, VIPR1, PDK4, C11orf52, PRAM1, OLFML3, ITGA2B, ADORA3, DENND2B, NECAB2, AFF3, DPP4, PNOC, CENPV, ANKRD35, GPA33, NPTXR, CITED2, TLX1, REEP3, NREP, CORO2B, C10orf105, NOXA1, OPRL1, UBXN10, SELENOP, TCHH, SLC27A2, TRPM8, COL14A1, TERT, LSP1, SUSD3, CDKL1, MYZAP, GOLGA6L6, LGALS9C, EPHA1, BSPRY, VSIG8, HOPX, ITGB1BP2, SNTA1, CYTH3, BMI1, PCP2, ABHD14A, BIK, CLDN23, CLEC10A, NFIA, IGSF22, HSPB7, GAREM1, FUT7, PCLO, RIMBP3B, ENTREP1, TMT1B, ADAMTS1, EMP1, GABRE, JPH4, ANXA4, PLA2G15, MCEMP1, GASK1A, CLEC12A, ZDHHC2, GPR34, TMPRSS9, MAGIX, ANKRD44, TTC7A, EXTL1, ITGAD, CD6, TP73, TMEM52B, OSBPL6, SHMT1, PLP2, ATP2A3, CIMAP1C, SCT, SDSL, LYL1, ARMC3, GFRA2, ARRDC5, PPM1E, SYTL1, CSF3R, RGS6, CLDN3, HACD1, SIGLEC12, OAF, SEMA4C, OIT3, HOXA5, NR5A2, TMCC2, MYO18A, DRD5, CASZ1, RTN4R, WWOX, PGLYRP2, HP, FUCA1, MGST3, SLC17A7, SESN1, ASGR2, C1orf116, DISP2, SLC7A8, PAK5, FIBCD1, SH3TC2, ID1, CTNNA2, FBP1, B3GNT8, CD1D, NGFR, KLRC3, IRAG2, PACSIN1, CHIT1, RAP1GAP2, RGCC, PTGFRN, CDK15, SOX13, SIRPD, PLAAT4, NKX2-4, PHACTR3, FAM13A, HK3, RFLNB, SV2A, TNFRSF11A, CHRM3, B3GALT4, DHDH, MPO, LINGO3, ATP8B1, TBX6, MYOZ1, STAG3, CELSR2, TCF23, CCDC85C, CDHR4, RARG, GPC4, EFR3B, C16orf54, SIGLEC16, GNG7, KAZALD1, LRP5, WDR86, NTRK1, OXCT2, BBOX1, LIMS2, ATP2B3, DPF3, HOXA6, CDK5R1, INKA1, EPHX4, DMRT2, ADSS1, FDXR, PPP1R27, NHSL3, LRG1, CPVL, AKR1C3, SAMD11, PLXNA4, ZBTB16, CHST13, FES, EPHB1, LRRC75A, DZIP1L, ENAH, TNNI2, HRC, TGM5, ACAP1, ADGB, SIAE, BEND7, SYT2, ROBO4, CEACAM1, BICDL1, BATF3, TMEM154, SKI, PDLIM7, PRSS57, VWDE, CCL21, RHBDL3, F13A1, S1PR5, CACNB4, RXFP1, SPRY2, USH1C, CCDC182, PLD4, ALOX15, COL9A3, IGFBP6, LPAR5, NFE2, GPAT3, CFAP119, PDGFC, RSPO4, SEMA4D, FBXO15, PNPLA7, GIMAP4, USP2, IL17RE, SLIT1, B4GALNT3, TMEM121B, GCNT1, CCND2, BEND5, FXYD5, TREML1, GFI1, REEP1, PLEKHH1, ZNF521, METTL27, HCN2, BLNK, LOC728392, PLCXD2, PCM1, PRKAR2B, CAMSAP3, SBK3, GP1BB, AQP8, FOXO1, FA2H, NUCB2, NEGR1, TMEM71, CCL24, PDE9A, SKIDA1, TBC1D3C, IL24, TNFRSF25, SLC2A10, CALHM3, GKAP1, NUDT7, KLHL30, PIK3C2B, EGLN3, BSN, NUAK2, CLVS1, AQP3, NLRP1, TNN, ATP6V0D2, CAMK2B, MYH14, SPTSSB, TRPC5OS, KRT17, GOLGA8N, HOXA13, C13orf42, KCNQ3, CDHR5, AHNAK2, TMC8, ADCY9, PYCARD, SCNN1A, ABHD14A-ACY1, POU3F1, TSPAN32, CYP2E1, PELI2, SLCO4C1, TBC1D4, MCUB, RGS14, RECK, MOXD1, EPB41L1, TESC, ABLIM2, DYSF, TCEA3, CDS1, KCNQ4, KCNMA1, PROCR, PRKCZ, PDGFD, SLC29A3, NR2C1, CBFA2T3, SLC12A7, ABCA2, VSIG2, CCDC27, GPIHBP1, SLC38A12, MAN1C1, PLXDC2, TMEM221, TMEM255B, GABRA1, CRACR2B, APOBEC3H, KCNQ1, NOX5, CX3CR1, CAPN6, MYBPHL, XCR1, ACTN1, NLRP12, PCED1B, TRIM58, TMEM178A, RSPO1, SLFN11, LMO2, PCARE, BMP4, OSBPL5, MTUS1, PALLD, ADIRF, PTPN22, METTL9, PDLIM1, MAP7, PLA2G2F, ZNF385B, PPIC, CPNE2, KCND2, MBNL2, TMEM215, ITGA7, PCDH8, ZNF683, SMYD3, LDLRAD2, AKR1C1, GLDN, RASSF7, RETREG1, TRIM74, CORO2A, APBB1, ACSM5, GRM4, DNASE2, SCG2, PTP4A3, FRAT1, DEFB1, EVPLL, GRIN3B, RGS8, HYDIN, SCARF2, EVPL, ARID5A, MYADM, GPER1, TAC4, ESRP1, ADAMTS4, CIMAP3, IGFBP4, B3GNT3, DBP, ITGB7, SLC26A9, CD37, DNM3, PERM1, VCL, CCDC9B, SDS, PLPPR3, SLC45A1, EOMES, PGA4, PPM1J, GYG2, HPCAL4, ADCY4, PRLR, C11orf21, KLRK1, ITGA3, APOBR, LMO3, RAG1, SPNS2, SNAI3, PRDM6, FOXO6, LGALS12, HGF, PRAG1, CEACAM6, KLRC4, HLA-DMB, SULT1B1, KRT14, DKK2, ADORA1, MMP16, NPY, OTULINL, DLG3, TRIB2, MYBPH, RNASE1, TIPE3, RBP7, PRH1-TAS2R14, PLEKHG5, SUCNR1, CD22, BANK1, S100A4, MS4A3, SHISAL2B, CRYGN, GOLGA8Q, KCNH8, OR2W3, FCMR, OSBP2, ANXA8, SHISAL2A, CARHSP1, TNFSF11, CCR1, FN3K, TCN2, PLAAT3, MAPKAPK3, ACE, AMIGO2, TGFBR1, NPR2, KRT16, SRRM3, ANKRD55, CARNS1, VWA1, PTPRN2, KRT80, SCAMP5, RET, PROC, PALD1, KIAA0930, AKR1C2, ABCB1, WWTR1, PLEKHN1, ADRB2, FOLR2, ADAMTS15, FAM180B, ITM2C, LTC4S, ALOX5AP, CXCR2, FGD6, STAR, CPED1, PPP1R14C, HEY2, TMEM144, FAM81A, NAPSA, EMILIN3, GDPD4, SALL2, MDGA1, GOLGA8R, ANXA2R, SLCO2B1, SLC13A5, TEX11, TSPAN5, SLC1A7, ADRA2B, MAP3K7CL, CRISPLD1, SIX3, ADCK2, RYR1, PIGR, PYROXD2, TEAD2, KCNMB1, OTOA, IGFBP7, GAL3ST3, TRPM5, ABCD2, TGFB1I1, DBN1, GP9, SLC6A12, PPL, SIGLEC11, GSE1, SEMG1, NRGN, MAML3, ACY3, SORL1, NTM, LYVE1, DLX3, ERMP1, ZBTB7C, MNDA, CKLF, CDCP1, TBX3, MPP3, TBC1D2, NUPR1, SIT1, NYNRIN, GOLGA8H, GCSAM, CYP46A1, ITPK1, SNCG, PLEKHA6, FGL1, CSPG4, KLK1, ITGAM, ERP29, MROH6, VASN, CHN2, TOX2, RHBDF1, DCSTAMP, KLRC4-KLRK1, CCDC121, FPR2, CA2, ACOX2, TIGD3, NHERF1, SPNS3, CLEC3B, CARD11, TMIE, ZNF280A, STON2, AOC1, PLB1, SLC1A4, SLC16A14, TRNP1, DDIT4L, PPP1R3B, NT5E, RHOBTB2, PLA2G2D, SPINT1, SYNM, ABCB9, KIAA0040, PLSCR4, ESAM, NOS2, MLKL, SPINT2, KIRREL1, OTOP1, ADGRG6, ATP6V1C2, LDHD, RTN4RL1, FER1L6, SIGIRR, TUBB3, DDX60L, CEACAM21, ASRGL1, ARHGEF16, COL8A2, TNFSF14, ADAMTS17, ACACB, PCDHGA6, SERHL2, CA3, VPS37D, ZFHX3, CLCN4, ANKUB1, FGD5, SIRPG, BACE1, FILIP1, TMEM61, CDH5, PECR, EPPK1, NTSR1, DUSP7, ARMH1, SP140, NKX6-3, MEGF10, TMEM158, MTUS2, WDR49, MANSC1, STING1, ENHO, PRSS36, TPD52L1, LGI2, TRIM71, POM121L2, RASGRP2, NPTX1, EPS8L3, PTCRA, CASK, BMP8B, TBC1D10C, ITGA11, ADRA1D, NEXMIF, CAVIN3, FRMD3, PRUNE2, ALDH1A2, P2RY14, ADGRG5, ALAD, DBNDD1, MB, ESYT3, BCAN, SORT1, LMTK3, ESYT1, FAM131B, VSIG4, OSMR, TEX2, NGEF, IQSEC2, ADGRL1, THSD7A, TREM2, GALNT16, BEAN1, FANCE, PALM, CD180, MOBP, WHRN, MIF4GD, GPR55, AVPR1B, SGSH, DPEP1, DCLK3, TMT1A, SYNGR1, MAST1, PSEN2, SAPCD2, PEAK3, CISH, RNASE3, ARHGAP18, ARHGEF37, ID3, GLIPR2, MLC1, LY9, TIMP2, VSTM2L, KIT, RIMBP3, CAPN3, SLFN13, AQP7, GALNT12, B3GNT7, CORO6, TWIST2, RASL11B, ICAM3, ERICH4, SYNE3, TUBA8, MLNR, HMCN1, DCLK2, DHRS3, LAMA3, NES, CCR3, BIN1, PDE7B, CLSTN2, CCR2, DMD, DHRS9, HAPLN4, TPM1, GRAP2, CEBPE, LRRC8C, EDNRA, PHKA1, GCOM1, IL2RB, ATP10A, SRGAP3, NCALD, RAB11FIP5, COMMD3-BMI1, MSRB1, DPEP2, DUSP9, KANK2, GABBR2, EFNB1, GRAMD1B, MAP2K6, NR2F1, TSPAN2, GABRB2, PTGER1, VWA5A, ENPP2, LOC102724594, ELFN2, KCNIP1, IRAG1, LMO1, PTGDR2, TMEM53, EEF1A2, ABCB11, CNPY3, LILRA2, SERPINI2, ANO5, BIRC7, ID2, VAT1L, TAFA3, PADI2, SPATA31C1, SATB1, SORCS1, MPST, CABLES1, FLRT1, FHOD3, CTSG, FAM135B, ATG16L1, GOLGA7B, GOLGA8T, FCER2, PODXL, NUP210, SLITRK5, COL22A1, SPP1, POU2F3, SCN4A, C1S, CNTN4, LDLRAP1, ATP2B4, SULT1A2, SLC11A1, KCNT2, ST6GALNAC3, OSBPL10, IL3RA, ALOX5, DLX4, CCR5, TRERF1
Column: pone.0241932.s003.xlsx-down-Symbol
Caption: 0.05 were identified. There were 820 upregulated and 962 downregulated genes (S1A Fig and **S1 Table**)  (XLSX)  Click here for additional data file

Genes (46): ITGAD, BCAR1, GNG12, FGFR3, VCL, ITGAM, TTC9, FHOD3, ITGA6, ENAH, ITGA11, FN1, RASGEF1B, LPXN, TGFB1I1, FMNL1, ITGA3, LIMS2, ACTN1, SSH1, PDGFRA, ITGB8, ITGA2B, PAK5, TMEM158, SRC, PDGFD, ITGA1, FBRS, ITGAV, SEL1L3, MB21D2, PLEKHN1, BDKRB2, MOBP, CD14, CCM2L, PDGFC, FMNL3, SPATA13, ITGA7, TENT5C, ERICH4, MRAS, CHRM3, ITGB7
Column: pone.0241932.s004.xlsx-Cell_motility-Symbol
Caption: motility and macrophage functions were chosen (log2 fold change > 1.5, p-value < 0.05, **S2 Table**)  (XLSX)  Click here for additional data file

Genes (40): TLR2, C3, ADA, NOD2, IL1B, IL23A, IL1A, FAS, CTSG, CCL3L3, IFNGR2, ATP6V0D2, CXCL6, HLA-DQA2, CD80, H2AB1, IL21R, ZAP70, RGS7BP, STAT4, MMP1, C1S, TNFSF11, CCL3L1, IL7R, HLA-DRA, BLNK, HLA-DMB, ACTN1, ICAM1, ATP6V1C2, IL18R1, NFKB1, AICDA, CD40, IL18RAP, RNASE3, TNF, TNFRSF11A, RAG1
Column: pone.0241932.s004.xlsx-Immune_disease-Symbol
Caption: motility and macrophage functions were chosen (log2 fold change > 1.5, p-value < 0.05, **S2 Table**)  (XLSX)  Click here for additional data file

Genes (266): NFKBIB, IL7R, BID, FGR, SPP1, SH3PXD2B, ADCY4, CSF3R, PTX3, PLCB4, ECSCR, ALOX5, IL17RE, CTNNA3, TLR2, BANK1, CPAMD8, CX3CR1, S100A12, CCL3, CCM2L, MAP3K8, C1S, RASGEF1B, NLRP12, VCL, CASR, BLNK, ICAM1, SLC38A12, KLRC3, LOC728392, OCSTAMP, ERICH4, RIPK2, IL2RB, CCL22, KIR2DL4, GUCY1A2, FCMR, CD34, NFKB1, CCR1, PRR18, PYCARD, ANKRD33B, PRKCQ, S100A4, PCARE, GNG12, GUCY1B1, NCF1, CCL21, SERPINB2, PLEKHH1, MOBP, TLR8, CD22, MMP9, CXCL13, GP1BB, RHBDF1, SYNGR3, ESAM, SPHK1, MNDA, EPHX4, PROCR, ITGA1, MAP2K3, IL1A, CXCL10, MYO10, S100A8, MMP1, RASGRP1, MANSC1, MPEG1, ACTN1, TPD52L1, CASP5, FAS, LIMS2, PROC, AHR, MCUB, PLAU, MAP3K7CL, ANTXR1, CCL4, CCL3L3, ITGA2B, COL6A1, IL21R, TREML4, STAT4, IL3RA, CTNNAL1, CCL20, IL23A, CDH5, C3, CLDN23, CXCR2, CCL3L1, PALD1, PIK3AP1, CLDN1, CXCL6, KLRC4-KLRK1, P2RX1, MEGF10, VSIG4, CD14, NOD2, PTGIR, TICAM1, CCR7, GUCY1A1, XCR1, CCR2, FBRS, TGFB1I1, CXCL8, ZBED1, CCDC9B, BCAR1, OSGIN1, PRKCZ, MAPK10, CCL4L1, CCR3, NAMPT, HLA-DMB, LPXN, GP9, SH2D1B, CXCL2, VCAM1, ITGB7, MAML3, CYLD, TRNP1, IL1B, FCER2, PLA2G4C, RGS7BP, IER5, LRRC73, CD37, ARHGAP5, SERPINA1, TNFAIP3, GRK3, BIN1, NLRP1, TNF, CD38, PTGS2, CARD11, TFPI2, CCL8, STAT5A, REL, RS1, C5AR1, PIGR, SRC, MARCKS, F13A1, CCR5, ALOX5AP, TAMALIN, P2RX7, GBP5, GLIPR2, CXCL12, ITGA6, SYNGR1, ITGA3, S100A5, ATG16L1, CCL24, CFH, NOTCH3, RUNX3, ISOC1, MAPK11, MUC5AC, CXCL9, CCL2, CXCR4, TLR7, XKR7, KLRC4, NFKBIE, P2RY12, C13orf42, STING1, GNG7, GRAP2, CCL1, HCK, FGL1, CD48, CCL13, GRAMD1A, SPNS2, RASGRP2, CD40, CCL4L2, LRRN1, IFNAR1, IL12B, NFKBIA, VWDE, GP1BA, STRA6, CD80, LONRF1, CXCL3, TRAF3, IFNGR2, FLT3, TGFBR1, ANK1, PAK5, ITGAM, HLA-DQA2, ICOSLG, BIRC3, ADCY6, CXCL11, CD44, RCN1, ADCY9, LYN, PIK3R5, C3AR1, HLA-DRA, TNFRSF10B, CTNNA2, CXCL1, AICDA, PLCB1, DLL4, MARCKSL1, CDC42EP3, TMEM61, CEBPB, CCR9, CLDN3, MAP2K6, KLRK1, PRSS57, HIF1A, ZAP70, CCL19, CD1D, IL7, LRRC15, KIT, MYADM, JAM2, IKBKE, BDKRB2
Column: pone.0241932.s004.xlsx-Immune_system-Symbol
Caption: motility and macrophage functions were chosen (log2 fold change > 1.5, p-value < 0.05, **S2 Table**)  (XLSX)  Click here for additional data file

Paper: PMC7647456 (part 2 of 2)
